Paper: PMC7837046 (part 3 of 6)
Source: Rummagene, which extracts columns of genes from supplementary tables. Genes are given as human symbols even where the study used another organism, and not in the table's order.

Column: mmc4.xlsx-xCell_signatures_txt-Unnamed_28
Caption: Multimedia component 4
Genes (189): ABTB2, ACTR1A, ADAMDEC1, ARL6IP4, ASPN, ATP8B3, C1R, C1S, C5, C6, C8B, CCL17, CCL22, CCN4, CD209, CDK10, CFAP298, CIAO3, CLEC5A, CSN1S1, CUBN, CUEDC2, CXCR2, CXCR6, DCHS1, DDOST, DNAJC7, DPYSL3, DSP, DYNC1I1, EIF3G, ENPEP, ENTR1, ERH, FABP3, FCN1, FCN2, FCRL2, FGFBP1, FGG, FKBP15, FOXC2, FRS2, FRS3, FSHB, GGA2, GINS1, GPM6A, GPR4, GRSF1, GSTO1, GTF3C1, GYG1, GZMB, GZMK, H2BC13, H2BC14, HADHA, HAUS3, HBD, HDLBP, HERC3, HEXB, HLA-F, HNRNPA0, HOXA5, HSF4, HYAL2, ICOS, IGF2BP3, IL10, IL12B, IL3RA, ITGA2B, ITGA9, ITGAX, ITIH3, ITK, JAK3, KCNC3, KCNJ1, KCNJ10, KCNJ15, KCNQ2, KRT10, LAMP1, LAPTM4A, LEPROTL1, LIN28A, LIN7C, LTB4R2, LTC4S, LUM, MAPK13, MAPK3, MAX, MBTPS1, MED13L, MFN1, MGAT5, MIF, MLANA, MMP17, MMP9, MMRN1, MMRN2, MRTFA, MS4A2, MTG1, MTIF2, MYBPC2, MYH1, MYH6, MYOZ2, N4BP3, NCK2, NEUROD2, NFATC4, NFKB1, NKG7, NMUR1, NOP53, NOTCH4, NRBF2, NTRK1, P2RX1, P2RX7, PDCD2, PEX19, PHKG1, PHKG2, PIWIL2, PKLR, PKP1, PNOC, PPRC1, PRDM2, PRF1, PRG2, PRTN3, PSMD8, PTGES, PTTG2, RAB3GAP1, RABGEF1, RAPGEF1, RBM5, RECQL4, RELB, RFC2, RHOF, RNASE2, RNF7, RNH1, RPL38, RPS16, SERPING1, SETD5, SIM1, SIRPG, SLC6A4, SP140, SPIB, SSR1, STAP1, SULT2B1, SYN3, TBL2, TERT, TFCP2L1, TFDP1, TIE1, TNFRSF4, TNFSF11, TNNT2, TPO, TPP2, TSC1, TSPYL1, TUT4, UCP3, VPREB3, WDR33, XPOT, YLPM1, ZBTB1, ZC3HAV1, ZNF219, ZNF771

Column: mmc4.xlsx-xCell_signatures_txt-Unnamed_29
Caption: Multimedia component 4
Genes (189): ACAP2, ADAM20, ADAM21, ADAMDEC1, ADAT1, ADI1, AP1M2, ARHGAP15, ARHGEF15, ASAP2, ATP1B4, ATP6V1H, BCL2L11, C1R, C1S, C2, C6, C8A, C8G, CCDC198, CCL18, CCL8, CD93, CDC14A, CEP250, CLDN5, CLEC1A, CORO2A, CRTAM, DNASE1L2, DOLK, DPP6, DUSP2, EDA2R, EFNA2, EIF2B2, EPN2, ESD, FABP6, FAM193B, FCRL2, FGF8, FGR, FIBP, FLNC, FMO2, FNBP4, FSHB, FXYD3, GDF10, GGA2, GPR171, GRIA2, GTF2H1, GZMH, GZMK, GZMM, H2AX, H2BC17, H3C1, HCK, HDLBP, HES2, HIF1A, HMBS, HOOK2, HOXA7, HRH4, HSPA4, HSPA6, ICOS, IFI16, IFI6, IPO5, ITGAE, JOSD1, KARS1, KCNJ1, KCNJ5, KCNMB1, KCNQ3, KDM3A, KDR, KIF20B, KIF26B, KIF2A, KRT2, KRT5, LAMB4, LAMP1, LEMD3, LEP, LGALS1, LYL1, MAPK13, MEA1, MEST, METTL9, MGST3, MIP, MRPL12, MSL3, MYBPH, MYCT1, MYH2, MYH7, NAGPA, NCAN, NCK2, NFKBIL1, NFRKB, NGLY1, NNAT, NOVA2, NPLOC4, NUCLEOLIN, NUDT9, NXF1, OSBP, OSM, PAX5, PFDN1, PGK1, PGLYRP1, PIK3CG, PIKFYVE, PLXDC1, POLE2, POLR3E, POU2F1, POU4F2, PRDM4, PRKG2, PRPSAP1, PSMA2, PTGER1, PTGER3, PTGIR, RAB1A, RAB25, RAB3D, REC8, RNASE2, RNASE3, RPS21, S1PR2, SACM1L, SEMA3F, SERP1, SERPINB5, SIGLEC8, SIPA1L3, SIT1, SLC1A2, SLC29A1, SLC6A13, SLTM, SMG5, SNUPN, SNX17, SOX14, SPAG16, STX4, SYPL1, TAOK3, TBX5, TCF21, TMED9, TNFRSF4, TNK1, TNKS2, TOP2B, TPO, TRAT1, TREM1, TROAP, TSPAN32, TXNDC9, UBP1, UGP2, USP4, VIM, VPREB1, WDR18, WDR43, WDR45, ZAP70, ZNF324B, ZNF609

Column: mmc4.xlsx-xCell_signatures_txt-Unnamed_30
Caption: Multimedia component 4
Genes (185): ACAP1, ADAM18, ADAM21, AFF2, ALG5, ASTE1, ATP6V1H, C1S, C2, C4BPA, C8A, C8B, CACNA1G, CCL1, CCL22, CD180, CDC14A, CDHR1, CGGBP1, CHST5, CIAPIN1, CLCA4, CLEC3B, CLEC4E, CNKSR1, COPS2, COX7A2L, CUL7, CYLC2, DIDO1, DPAGT1, DPEP2, DUSP11, EBF2, EIPR1, ELOC, EMCN, EPHA3, F2RL2, FABP3, FABP7, FAP, FBXL8, FN1, FNTA, FOLR2, FPR2, GCNT2, GGNBP2, GJB4, GLT8D1, GMIP, GOLGA3, GOLGA4, GPATCH8, GPR171, GRID2, GZMA, GZMM, H3C3, HAND2, HAUS3, HEYL, HIC1, HIF1A, HIPK1, HIVEP3, HLA-DQA1, HMGB2, HMOX2, HOXA10, HRH4, HSPA4, HTR2B, ICOS, IDE, IFI27, IKZF1, IKZF3, IL26, INTS5, KANK3, KCNJ14, KCNJ5, KIF22, KLC1, KRT19, KRT6A, LAIR1, LCN1, LSM14A, LTBR, LY6D, LYL1, M6PR, MAP2K1, MEFV, MFAP4, MLC1, MLLT1, MMRN1, MPHOSPH6, MRPL24, MS4A4A, MSR1, MSTN, MTHFR, MTMR2, MTR, MYF6, MYH6, MYL1, MYL6, NCK2, NCR1, NMUR1, NPY, OMD, P2RX1, P2RY13, PABPC3, PCGF3, PGR, PKP1, PLCB2, PLEC, PLXDC1, PLXNB3, PRG2, PRKCB, PRMT3, PRSS8, PSMA4, PSMA6, PSMB7, PTGDR, PTRH2, RAB8A, RALA, RARA, REC8, RENBP, RNF121, RPL5, RPRD2, RPS11, RPS3, RRAS2, S100A14, SCNN1D, SEC61A1, SERPINA6, SETD1B, SH2D3A, SHC1, SLC17A4, SLC35A2, SLC39A1, SLC66A1, SLC6A12, SORCS3, SPAG9, SSR2, STAP1, TBX21, TERT, THAP10, TKTL1, TMEM40, TNFRSF13B, TNFRSF4, TRADD, TRAT1, TRIM27, TRIM32, TRIOBP, TTLL5, UBASH3A, USF2, USP36, USP6, VWF, ZAP70, ZNF200, ZNF35

Column: mmc4.xlsx-xCell_signatures_txt-Unnamed_31
Caption: Multimedia component 4
Genes (184): ADAT1, AHCTF1, AKAP6, AP1M2, ASTE1, B3GNT3, BCAS2, BCL10, BTN2A1, C1orf116, C4BPA, C4BPB, C8B, C8G, CAND2, CCL23, CCL7, CD93, CDC14A, CDO1, CFH, CIITA, CLCA2, COMMD9, COPS6, CXCL9, CYP2A7, CYSLTR2, DDX31, DNAJB1, DRD4, ESS2, EXOC1, F9, FABP6, FBLN2, FGB, FGF9, FOXP3, FPR2, FUBP1, FXYD3, FXYD7, G6PC1, GABPA, GDF10, GDF5, GGA2, GIMAP6, GJB1, GMPPA, GNLY, GREB1, GRIK1, GRSF1, GZMB, H3C1, H4C3, HAND2, HCK, HIPK1, HLA-A, HOXA11, HPS1, HRC, HRH2, HS3ST2, HSPA8, HSPB6, IARS1, IFI35, IL2RA, IRF4, ITGB1BP2, KCNK13, KCNQ4, KDM6B, KDR, KIF3B, KIFC3, KLHL3, KPNA2, KRT6B, KTN1, LAMP1, LEPROTL1, LGALS1, LIMS1, LIN7C, LONP1, LTB4R2, LTC4S, LYL1, MAP3K3, MAPK3, MCHR1, MEFV, MEIS2, MGP, MLC1, MMP17, MMP19, MMP25, MTCH1, MYH1, MYH7, MYL12B, MYL2, MYL6, MYO16, NAA16, NARS1, NCK2, NDFIP1, NDUFA8, NFATC4, NMI, NPTX1, NTRK1, OFD1, OGN, P2RY10, PAFAH1B2, PAK2, PCDHGA11, PGK1, PIK3CG, PNMA2, PNOC, PRDX4, PRDX6, PRG4, PRKCB, PSMC5, PTGIR, PTPN4, PVR, PYGM, RAB14, RAG2, RENBP, RGS13, RHD, RPL15, RPS16, RPS24, S100A12, S100A2, SCAMP3, SCARF1, SERBP1, SIT1, SLAMF8, SLC11A1, SLC12A4, SLC17A1, SLC30A4, SLC35A2, SLC6A13, SNPH, SNX2, SOX18, STAP1, STARD7, STK11, STX18, TBC1D13, TBC1D17, TBX21, TMEM39A, TMUB2, TRAF3IP3, TRAT1, TREM1, TRPM3, TSPAN32, TYROBP, UBAC1, UBN1, VPREB1, WNT2, XPNPEP2, ZNF207, ZNF629

Column: mmc4.xlsx-xCell_signatures_txt-Unnamed_32
Caption: Multimedia component 4
Genes (178): AKR7A2, ANGPTL7, ANKRD55, ARFRP1, ARPP21, BAG2, BMP10, C4BPB, C5, C8G, CAND2, CCL7, CCL8, CD244, CDC14A, CDC40, CEBPA, CIRSR, CLEC1A, CNKSR1, COG2, CYP2C19, DHX16, DHX32, DLEC1, DNAJA1, DPY19L4, DRD5, EDC4, EIF6, ELOC, ERAL1, F13B, FAM76A, FBN1, FBXL7, FBXL8, FGF12, FGF9, FGFBP1, FN3K, FOXC1, FOXP3, GALR1, GCC1, GK, GLUD1, GPR137, GPR171, GPR3, GRIA3, GRM1, GZMK, HADHA, HAMP, HDLBP, HERC1, HK3, HLCS, HNF1B, HOXB2, HSPA8, HYAL2, ICMT, IDH3B, IFT46, IL17RC, IL21R, IL2RB, ISLR, KCNN3, KDELR1, KDM3A, KEL, KLF1, KRT14, LAMP1, LDHB, LILRA1, LUZP1, MAP3K9, MBOAT7, MGAT5, MLF1, MLH3, MMP19, MNDA, MPL, MRTFA, MS4A4A, MS4A6A, MSR1, MTF1, MYH2, MYL1, MYL11, MYL3, MYLK, NAP1L4, NCK2, NDUFA8, NDUFS8, NEDD8, NFKBIL1, NHEJ1, NRBF2, NSMAF, NUBP1, OSBP, P4HB, PAPPA2, PCDH8, PHF20L1, PIK3R2, PLCB2, PLCL1, POU2F2, PRMT5, PRPSAP1, PRSS8, PRTN3, PTPRA, PWP1, RAB25, RALA, RB1, RBBP7, RELA, RIC3, RNASE2, RNF41, ROBO4, RPP38, RPUSD2, RRM1, RXRB, RYR3, S100A8, SASH3, SCAMP1, SERPINA6, SERPINI2, SIPA1L3, SLAMF1, SLC66A1, SMAD2, SMAD5, SNRPF, SNX17, SNX2, SOX15, SP110, SPIB, SRRM2, STX4, TBX21, TCF20, TCL1A, TCL1B, TMEM70, TNFSF18, TNPO1, TNXB, TRADD, TSPAN1, TYROBP, UBA3, VAMP8, VPREB3, XPNPEP2, YAF2, YIPF1, ZBTB11, ZFPL1, ZMYM4, ZNF197, ZNF750, ZNHIT6

Column: mmc4.xlsx-xCell_signatures_txt-Unnamed_33
Caption: Multimedia component 4
Genes (176): AAK1, ABCF2, ABTB2, AGAP2, AGFG1, AGK, AKR1C4, AMOTL2, AMZ2, AP1M2, ARHGAP15, ARPP21, ASTE1, BAG2, BCL2L10, BUB3, C5, C8A, CAT, CCL24, CDC14A, CDO1, CFI, CGRRF1, CLIP1, COPS2, CORO7, CUEDC2, DAPK2, DCC, DEF8, DENND1A, DLEC1, DMAC2, DNASE2B, EBF2, EMCN, EMILIN1, FAM107A, FBXL7, FCN2, FGF12, FGF14, FGF6, FGFR1, FOXD1, FRS3, FST, GDF9, GMNN, GMPR, GNL3, GPR4, GRM7, GSG1, GZMM, H2AX, HAO2, HAS1, HCK, HDAC1, HDAC5, HLCS, HOXB3, HRH4, IDUA, IFIT2, IFNG, IL21R, IL26, IL2RA, IL4, JRK, KIAA1614, KIF22, KLRG1, KRT16, KRT6C, LAMP1, LAX1, LILRA2, LRIG2, MAN2A2, MARCO, MC4R, MGMT, MIOS, MLLT3, MMP19, MNAT1, MOCS2, MPZL2, MSR1, MTHFR, MTO1, MUC6, MYH6, MYL2, MYO1F, MYO9B, MYOG, NARS1, NCK1, NDUFB3, NDUFB6, NDUFC2, NOTCH4, NPY5R, NR2F2, NUMB, OMD, OXTR, P2RX1, PCDH12, PCDHGC3, PLXNA2, PODNL1, POLQ, POLR2A, POU2F1, PRDX1, PRKCB, PSMB7, PSMD9, PTPN6, PTTG1, PZP, QRSL1, RAE1, RANGAP1, RASIP1, RBM19, RFC2, RNASE3, RNGTT, RRM2, RUSF1, S100A14, S100A2, S100A9, SCAMP1, SDHB, SGSM2, SH2D1A, SHANK1, SIGLEC1, SIRPG, SLC18A2, SLC25A14, SLC35A2, SLC38A3, SLTM, SNX3, SPEG, SPIB, SPINT1, STIL, STUB1, STX18, SYPL1, TBC1D16, TERT, TEX264, TFAP4, TMEM50A, TNFSF18, TRA2B, TRADD, TRAF3IP3, TRAT1, TREM1, TREML2, TTLL4, TYROBP, UBE2D1, USP5

Column: mmc4.xlsx-xCell_signatures_txt-Unnamed_34
Caption: Multimedia component 4
Genes (175): ABCA6, AFTPH, AMZ2, ARHGAP17, ARHGAP33, BAG2, BTNL8, C1orf116, C8A, C8G, CCL4, CCL7, CCR9, CD84, CEBPA, CNKSR1, CPB2, DLEC1, DNAI2, DNAJB14, DPEP2, DPP6, DSTN, DYNC2I1, ECD, EMCN, EPCAM, FCF1, FGF14, FGG, FIP1L1, FKBP2, FOXC2, FRS2, FRS3, FTO, GABBR1, GABRA1, GIMAP4, GNAL, GNAT1, GPR171, GRIK3, HAUS3, HDLBP, HIC1, HINT1, HIPK1, HK3, HLA-A, HMGN4, HNRNPUL1, HOXA3, HOXB6, HRH4, HSPA6, ID2, IFIT1, IGFBP2, IL10RA, IL3RA, IL5, JMJD6, KALRN, KIF2A, KLRD1, KRT17, LGALS1, LILRB1, LPAR3, LZTR1, MAPK12, MAPK13, MARCO, MAX, MBD4, MED6, MFN1, MGAT2, MGST3, MKRN2, MN1, MPO, MSL3, MSR1, MT2A, MYH1, MYH7, MYL3, MYL6, MYOZ1, NACA, NCF4, NDFIP1, NDUFS2, NDUFS3, NDUFS8, NOTCH4, NPPA, NRAP, NUFIP1, NUSAP1, NXPH3, OGN, OSM, OXA1L, P2RX7, PAK2, PAPPA2, PAX5, PCOLCE, POLR3E, POU3F1, PPP1R13L, PPP3R1, PRDX4, PRELP, PREPL, PRTN3, PSMC5, PTPN7, RABGGTA, RBM34, RIBC2, RNASE2, RO60, RPL5, RRH, S100A8, SAMSN1, SERPINA6, SF3B4, SF3B5, SIGLEC8, SIRPG, SLC25A44, SLC66A1, SMAD2, SNRNP70, SNUPN, SOX15, SOX18, SPATS2, SRC, SRP9, ST14, STARD7, STIL, STX4, SYPL1, SYT11, TAOK2, TCL1B, TLL2, TMEM147, TMEM39A, TMEM39B, TNFSF14, TPO, TRADD, TRAF1, TRIP11, TSHB, TSPAN13, TXNL1, UPK3A, UQCRC2, WBP11, YLPM1, ZFPL1, ZMYM4, ZNF154, ZNF32, ZNF638, ZNF639

Column: mmc4.xlsx-xCell_signatures_txt-Unnamed_35
Caption: Multimedia component 4
Genes (176): ACBD4, ADAMTS8, AGFG1, AHSP, AKR1C4, ANKRD55, ARHGEF15, ASPN, ATP6V0E1, ATXN7L1, B3GNT3, C5orf15, C7orf25, C8B, C9, CBY1, CCL8, CCR9, CD164, CD200, CDK10, CFP, CHMP7, CNIH4, CNOT8, COL5A3, CPN2, DAPK2, DEF8, DHX34, DLEC1, DLGAP5, DPPA4, DSP, EIF2B5, ELOC, ENTPD5, ESPL1, FCRL2, FIP1L1, FLNC, FN1, GABBR1, GABRA1, GABRG3, GH2, GMIP, GPD1, GYS2, HLA-DPA1, HLCS, HMOX2, HOXB9, HOXD3, HPD, IFIT3, IFT38, IGFBP3, IL10RA, IL12RB1, IL9, ITGAL, ITPR1, KIF22, KLRG1, LAD1, LILRB1, LMTK2, LONRF3, LTB4R2, MAPK13, MCF2L2, MEA1, MIF, MMP17, MMP25, MORC2, MS4A6A, MT2A, MTHFD2, MTIF2, MYBPH, MYH2, MYL1, MYL4, MYOG, NDEL1, NDUFB4, NDUFS5, NDUFS6, NEDD8, NEUROG1, NFS1, NMUR1, NOVA2, P2RX7, P2RY10, P4HB, PADI4, PCDHA10, PDE4A, PDE6H, PDGFRA, PGAM2, PIMREG, PNOC, POLR3E, POMGNT1, POU3F3, PPM1F, PRDM4, PRDX1, PRDX6, PRG2, PSMD10, PSMD8, PTPN6, PTPRC, PYY, RAP1GAP2, RBL1, RFC1, RIC3, RMND5A, RNASE3, RNF41, ROBO4, RPUSD2, RSRC2, RYR3, S100A9, SCAMP1, SDCBP, SELE, SFXN3, SIRPG, SIX6, SKIC3, SLAMF1, SLC13A2, SLC2A4, SLC30A4, SLC30A5, SLC5A7, SMR3B, SOCS3, SOX18, SSB, ST14, STXBP2, TADA2A, TAF15, TERT, TEX12, TFCP2L1, TGM5, THAP1, THAP3, TIMM44, TM2D3, TMEM70, TNFRSF4, TNPO1, TRPM6, UBA1, USP36, USP47, VAMP8, VASP, VIM, WDR6, WWP2, ZIC3, ZNF134, ZNF37A, ZNF750

Column: mmc4.xlsx-xCell_signatures_txt-Unnamed_36
Caption: Multimedia component 4
Genes (176): ACTR1A, ADAM21, AGK, ALG13, ANKRD1, ANKRD55, ARHGAP17, ARMH3, ARPC1A, ARPC5L, ATP6V1F, BAG2, BEST1, C11orf16, C8G, CBY1, CCL17, CD84, CD96, CDC50B, CEBPA, CFP, CLDN14, CPB2, CRP, CRTAM, CRYZL1, CUX2, CYSLTR2, DAPP1, DTL, FAM174C, FBXO21, FCRL2, FMO1, FN1, FZD2, GABRA1, GABRB2, GALR2, GIMAP4, GNA13, GNB3, GNG3, GRIA4, GSTO1, HCRTR2, HES2, HIPK1, HLA-DRA, HNRNPF, HNRNPH3, HNRNPM, HOXD11, HSP90AB1, HSPA6, IBSP, ICOS, IFNG, IFT54, IGFBP5, IL10, IL13, IMPDH1, IP6K1, IRF4, JMJD6, KCNC1, KDELR1, KHSRP, KIF14, KLRB1, KRT6C, LAG3, LAMA3, LAMB4, LAMP1, LILRA5, LONRF3, LZTR1, MARCO, MBOAT7, MLX, MLXIP, MMP19, MMRN1, MRPL17, MSL3, MVD, MYBPH, MYL2, MYL6, NCDN, NCOR1, NEK2, NNAT, NOS2, NRAP, OBSCN, OCRL, P2RX7, PAPPA2, PARP11, PDCL, PDE3A, PDE6A, PDGFRB, PEX14, PFN1, PHKG1, PIK3R2, PKIA, PLD2, PLP2, PLS3, PLXDC1, PNLIPRP1, PNMA8A, PNP, PRDM2, PRKAR1A, PRMT5, PTH1R, PTPN12, PTPN7, PTPRA, PTPRCAP, RAB8A, RALA, RAMP3, RASIP1, RGS1, ROBO4, RPS3, RRAS2, RRP1, RRP15, RRS1, S1PR2, SCAMP1, SCRG1, SCRN1, SEC62, SELP, SERPINA6, SH3GL1, SLC38A10, SLC38A7, SLC49A3, SLC4A1, SLC5A5, SNTB2, SNX1, SOX15, SPATS2, STUB1, TAL1, TAPBP, TBK1, TEC, TMEM222, TMUB2, TP63, TXN, UBA5, UBE2Q1, UCP2, UNC119B, USP10, VTI1B, WDR74, XPC, ZDHHC18, ZFYVE9, ZNF154, ZNF335

Column: mmc4.xlsx-xCell_signatures_txt-Unnamed_37
Caption: Multimedia component 4
Genes (167): ADI1, ADM2, AKR1C4, AKR7A2, ARTN, ASAP3, AURKA, C9, CCL19, CD163, CD93, CDH19, CDKN2AIP, CDO1, CGRRF1, CLDN14, CLEC3B, COQ10B, CORO7, CPN2, CXCR2, CYB5A, DIDO1, DIPK2B, EBF2, FAM168B, FAM193B, FANCI, FOXO4, FSHR, FST, FZD2, G0S2, GABRB2, GABRG2, GALNT8, GATA6, GGA2, GOLGB1, GPATCH8, GPR3, GRM2, HDAC6, HIPK1, HLA-DRB1, HMGN4, HNRNPU, IDUA, IFNG, IGFBP2, IGFBP6, IL10RA, IL12RB1, IL2RA, IQSEC2, ISG20, ISLR, ITGAL, ITGB1BP1, KCNMB1, KIF5C, KLRD1, LAMB3, LEPROTL1, LGALS1, LST1, LTK, LY86, LYPLA1, MAB21L2, MAPK13, MAPK8, MARCO, MED7, MFN1, MRPS2, MRTFA, MRTFB, MYL3, MYO7A, NDUFA8, NDUFC2, NEUROD2, NFATC4, NOTCH4, NPAS1, NT5DC3, ONECUT1, OTUD7B, P2RY14, P4HB, PARP11, PCMT1, PCNA, PCNT, PDCL, PDE6H, PEX19, PGGT1B, PGM1, PLA2G2D, PLCH2, PLN, PLP2, PLXDC1, PLXNB3, POLR2A, POLR2J, POU4F2, PPP1R3A, PTEN, PTGER3, PTPRC, PUM1, PVRIG, RABGGTA, RANGAP1, RASIP1, RECQL5, RIC3, RNF41, RPN2, RPS24, RPS6KC1, RRP8, RRS1, SELPLG, SEMA6B, SIX5, SKIC3, SLC30A4, SLC49A3, SMARCD1, SMC6, SNX2, SNX3, ST14, STAM2, STIL, STX4, SUPV3L1, TMEM115, TMEM185B, TMEM40, TOP2B, TOX4, TPSAB1, TRAF3, TRMT61A, TUFT1, TUT4, UBA5, UBE2O, UBXN2B, UROD, USP7, UTP20, VAV2, VPS53, WASHC5, WDR59, WRAP53, YIF1A, ZC3HAV1, ZNF202, ZNF548, ZRSR2

Column: mmc4.xlsx-xCell_signatures_txt-Unnamed_38
Caption: Multimedia component 4
Genes (168): ADM2, AKR1C4, ANGPTL4, ARHGAP33, ATG9A, BAG3, BAHCC1, BMS1, CA14, CA5B, CABIN1, CBLL1, CCL23, CCR9, CD84, CDC50B, CIAO1, CIRSR, CLCA2, COLQ, COPS7A, CORO2A, CPB2, CRP, CUBN, CUL7, CYP2A6, DCTN6, DNAJB1, DNAJC2, DOK5, DPEP2, DUSP14, DYNLL1, FBXL8, FBXO24, FBXW11, FGD6, FNBP4, FYCO1, GABRA4, GABRB3, GAD1, GATA6, GCC1, GLI2, GMEB2, GP9, GPR137, GPR171, GRB2, GUCA2B, HAMP, HIPK1, HLA-F, HRH4, HS3ST2, IFNB1, IGFBP4, IL10RA, IL12B, IL2RA, IL2RB, IPO5, IRF3, ITGB7, ITGB8, KDELR1, LAG3, LAMA4, LAMC2, LDHAL6B, LPL, LRRC15, LTBR, LY86, LYVE1, MAPK12, MAPK13, MCM10, MCM9, MMRN2, MPL, MRPL17, MRTFA, MRTO4, MYOD1, NCK2, NDST2, NDUFB4, NFE2L2, NNAT, NPM1, NPPA, NSMAF, NUP214, OCRL, OR7A5, OSBPL7, P2RX7, PF4V1, PGAM2, PIK3CG, PKLR, PLD2, PLXDC1, PNMA8A, PNP, POLR2F, PPIB, PPP1CB, PPP1R3C, PPP2R1A, PPP3R1, PRELP, PRKCB, PRMT1, PSMD10, PTGIR, PTPRCAP, PTPRZ1, PURG, PYGM, QDPR, RENBP, RETN, RNASE2, RRM1, S100A11, S1PR2, SCRN1, SERPINA6, SH2D1A, SHISA6, SIPA1L3, SLC17A6, SLC1A2, SLC30A4, SMAD2, SMAP1, SMARCC2, SMARCE1, SMC4, SMC6, SNPH, SPN, SRP9, STK25, STX4, SUV39H1, TATDN2, TCL1A, TECPR2, TOP2A, TP63, TRH, TTLL5, TUB, TXNL4A, UBQLN2, VTI1B, WDR11, WNT7B, XPOT, YAP1, ZBP1, ZNF197, ZNF208

Column: mmc4.xlsx-xCell_signatures_txt-Unnamed_39
Caption: Multimedia component 4
Genes (157): AAK1, ABCC2, ABI2, ACAP1, AGPS, AKAP8L, ALG8, AMOTL2, AP1M2, AP3D1, ARHGEF11, ARTN, ASAP3, ASTE1, ATP6V0E1, BCAP31, BTG2, CASS4, CCL1, CCR10, CD14, CDC14A, CDO1, CENPN, COL14A1, COPS7B, CPN2, CSTF2T, CUL1, CYB5A, CYP2A7, CYSLTR2, DIPK2B, DLEC1, DPEP2, EDF1, EIF3E, ERLIN1, EXOC1, FAM124B, FCRL2, GABRG2, GABRQ, GAD2, GBP2, GCC1, GFI1B, GJC2, GNAO1, GPR65, GRIK4, GRIN1, H2AX, HSPB7, HTR1B, ICOS, IFI16, IGF1, IGFBP5, IL2RB, IL4, IMPDH1, IQGAP1, ITGAL, ITPKB, KHDRBS2, KIAA1614, KIF2A, KRT19, LAIR2, LMAN2, LONRF3, LOX, LPAR3, LSR, LTB4R2, LY86, LYL1, MAN2C1, MAPK3, MARCO, MCF2L2, MMP9, MT3, MTCH1, MTR, MUL1, MYCT1, MYOG, MYOT, NDUFS4, NGDN, NOP16, NOP53, NPPC, NPY, NUDCD3, P4HB, PARK7, PDE3A, PHKB, PHKG1, PLCG1, PLCH2, PLEK, PNMT, POP5, PPIB, PPP1CC, PPP2R2A, PRDX1, PRG2, PSME1, PTGIR, PTGIS, PTPN12, PTPRA, PXDN, PYY, RAB1A, RAPSN, RASL12, RGS13, RNGTT, S100A11, S100A12, SELE, SELP, SELPLG, SEMA6C, SERPINB10, SH2B1, SH3GL2, SIX5, SLAMF1, SLC6A12, SMAD5, SMG7, SNRPF, SPTLC1, SSB, SUMO3, TACC3, TCL1A, TCP1, TFEC, TRAF3IP3, TREML2, TRPM6, TSTD2, TUBG1, UBB, USP15, VPS33A, YIPF6, ZBP1, ZBTB1

Column: mmc4.xlsx-xCell_signatures_txt-Unnamed_40
Caption: Multimedia component 4
Genes (159): ACTR3, AGPAT4, AHDC1, AKR1C4, ANKRD11, ANKRD34C, AP3B1, AP3D1, ARHGEF11, ARHGEF15, ARPP21, ASH2L, ATP6V0D1, BCAP31, BTNL8, C19orf53, CAMKK2, CCL7, CDC50B, CDO1, CDS2, CENPO, CEPT1, CLCA2, CLEC1A, CORIN, CPB2, CTSO, CYP2A6, CYP2C8, DDX31, DENND1A, DNPEP, DOC2B, DOK5, DPEP3, EXOC7, FAF2, FBXO40, FGFBP1, FKBPL, FLRT3, GAD1, GEM, GGNBP2, GIMAP6, GK2, GNG3, GRB14, GRIN2A, HDC, HDLBP, HTR5A, IFI27, IL4, IL5, IPCEF1, IRF4, ISLR, ITGB1BP1, ITGB3, ITK, KCNJ13, KCNMB1, KDM3A, KIF11, KLRB1, KTN1, LOXL1, LRTM1, MAN2C1, MAP3K6, MAPK3, MARCO, MARK3, MBD4, MEN1, MIF, MKS1, MMRN2, MORC2, MRFAP1L1, MYCT1, MYOZ2, NCDN, NCR3, NDUFA5, NDUFS5, NEK4, NETO2, NGFR, NOP56, NOS2, NPTX1, NR2C1, NRAP, NUBP2, PABPC4, PDE4A, PEX19, PHF3, PIK3C2A, PITX3, PNMA3, PNN, PNOC, PODNL1, POLE2, POU2F2, PPP1R3A, PPP2R5D, PRKAR1A, PRKG1, PRPSAP1, PTN, PTPN11, RAB25, RAB3IL1, RALA, RAPGEF6, RB1, RELA, REM1, RER1, RGS9, RPL3L, RRH, RXRB, S1PR4, SELPLG, SEMA6B, SGCD, SGSM2, SH3GL1, SH3GL3, SLC10A3, SLC1A2, SLC35F2, SMC6, SNAPC4, SPIB, SPIN1, SPN, ST7, STRN4, STX4, STXBP3, SYN3, TAF6L, TCL1B, TEC, TM2D3, TNRC6B, TRADD, TRAT1, TSPAN13, UMPS, USP48, ZFPL1

Column: mmc4.xlsx-xCell_signatures_txt-Unnamed_41
Caption: Multimedia component 4
Genes (152): ABCB9, ACAP1, ADM2, AKR1C4, ASH2L, ATP6AP2, ATP6V1F, AXIN1, BAIAP2, BAIAP3, BMP10, CCL7, CCL8, CCR9, CD163, CDCA3, CDK13, CLEC3B, CLP1, COL5A3, CPB2, CPS1, CYP2A6, CYP2A7, CYP2C9, DNAJC4, DPP8, EID1, ELOC, EMILIN1, EPS8L1, FRS2, FXYD7, GABRQ, GAD2, GIMAP6, GNAT2, GNG11, GNL2, GPM6A, GRM4, H4C3, HOXA3, HPSE2, HS3ST2, HSF4, HUWE1, IFI35, IFNA1, IL12RB1, IL18RAP, IL5, JAK3, KANK3, KCNAB3, KCNJ15, KCNMB1, KDELR1, KIF22, KIT, KLHL3, KLRD1, KRI1, KRT10, LEPROTL1, LGALS1, LILRA1, LILRB1, LST1, LTBR, LUM, MAP3K10, MARK3, MKLN1, MKRN2, MMP25, MMRN1, MORC2, MRPL12, MT2A, MTDH, MYCT1, MYO3A, NAA16, NDEL1, NDFIP1, NEFM, NOP53, NPPA, NT5DC2, NTRK3, NUDT9, P2RY10, PABPC4, PAK1IP1, PCDH12, PCNT, PFDN5, PLCH2, PLS3, PLVAP, PLXNB3, PPIH, PPM1A, PPP6C, PPWD1, PRG2, PRM1, PSMB7, PTGDR, PTGIR, PTPRN, PTTG2, PURA, PYGM, QDPR, RALA, RENBP, RGS11, RNASET2, RRS1, S100A14, S1PR2, S1PR4, SACM1L, SERPINB2, SETD2, SGCA, SH2D3A, SIVA1, SLAMF1, SLC18A2, SLC6A12, SMARCD1, SNTB2, SOX11, SPAG16, SPRING1, STAG3, TBX21, TEC, TERT, TFCP2L1, TMSB10, TRH, TSHB, UNC119B, USP19, USP36, VPREB1, ZBTB16, ZNF428

Column: mmc4.xlsx-xCell_signatures_txt-Unnamed_42
Caption: Multimedia component 4
Genes (152): ABCC2, ACAP1, ADAT1, AFG3L2, AGPAT4, AKAP13, AMZ2, ANAPC13, AP1M2, ARPC4, ARPP21, ATP6V0D1, BAIAP3, C1orf116, CCDC25, CCL1, CCL18, CCL22, CCL8, CD101, CD163, CD93, CDKN2AIP, CFH, CLIP1, CORO7, CPS1, CROCC, CRTAC1, CYP2B6, CYP2C8, CYP2J2, DDX50, DEK, DNAJC7, EHMT2, EMCN, EMILIN1, ESYT1, FBRS, FBXL8, FERMT1, FEV, FGF18, FGFBP1, GDF5, GFI1B, GIMAP6, GLMN, GNAO1, GNRHR, GPM6B, GRM7, GSTO1, HES2, HOXA4, IDUA, IGF1, IGLL1, IL12RB1, IL13, IL21R, IMP4, KALRN, KANK3, KCNAB3, KIF22, L1CAM, LAD1, LAG3, LAIR1, LEP, LRRC15, LSM14A, LSM6, LTC4S, LYL1, MAP1A, MAP3K13, MAP3K3, MBOAT7, MMP11, MSH3, MTCH1, MYO1F, MYO3A, NEFH, NFATC4, NUMB, ODC1, PCDH8, PGAM2, PGF, PGK1, PIKFYVE, PLVAP, POLR1G, PPM1A, PPP2R2A, PRKACA, PRKG2, PSMC5, PSMD1, PTCH2, PTGER3, PTPRS, RAB1A, RAD21, RAD23B, RAD51, RAD54L, RALB, RAPSN, RARRES1, RARS1, RBM5, RECQL5, RNF121, RRS1, SDS, SGCG, SIGLEC1, SIT1, SLC9A6, SMARCE1, SNF8, SNPH, SNRNP70, SOS1, SP110, SPIN1, SVEP1, TARBP2, TF, TMEM135, TNFRSF12A, TNK1, TOP2B, TOR1AIP1, TRAT1, TRH, TUBB1, UBA5, UBE2D1, USP10, USP33, VSX1, WDR4, WWP2, ZBTB22, ZDHHC18, ZFP37

Column: mmc4.xlsx-xCell_signatures_txt-Unnamed_43
Caption: Multimedia component 4
Genes (143): ABCD4, ACBD4, ADAM20, ANKRD55, ARHGAP15, ATF6, ATP6AP2, BCAP31, BTN2A1, CBY1, CCL19, CCL7, CCNB2, CD164, CEP350, CER1, CILP, CLDN6, CLEC3B, COPZ1, CORO7, COX5A, CPB2, CRYM, CYP2C8, CYP2C9, CYP3A5, DIPK2B, EIF4E2, EIPR1, ESYT1, EXOC7, FSD1, GALNT8, GNG3, GPR171, GPX5, GRIA2, GUCA1B, HMGXB3, HNRNPA0, HOXA6, HOXB2, ICOS, IFIT2, IL12B, IL13, IL5RA, INPP4A, JMJD1C, JOSD1, KANK3, KCNN3, KDELR2, KLRG1, KTN1, LAIR2, LAMA5, LAMB4, LARP7, LEPROTL1, LILRB4, LIN7C, LRRC36, LST1, LTBR, LTK, LY86, LYVE1, MAN2C1, MAP3K11, MAPK6, MBP, MDK, MED31, MMP28, MPZL2, MSH3, MYOF, NBR1, NCAPG, NDUFB1, NELL1, NKG7, NME6, NPLOC4, P4HB, PCDHA5, PGM1, PICK1, PIK3R2, PLXNA2, POLDIP3, POLR3E, PPY, PSMA4, PSMB7, PSMD10, RAB25, RAB3A, RAB5C, RAD23B, RARRES2, RBM3, RCN2, RFC4, RNF2, RPL3L, S1PR2, S1PR4, SDHD, SDK2, SDS, SELE, SERPINB5, SFXN3, SH2D3A, SIX6, SLC2A4, SOX18, SP140, SPTAN1, SRC, SUMO3, SYPL1, TBX1, THAP1, TMEM40, TNFSF9, TOR1AIP1, TRAT1, TRH, TSR1, TTF2, UBASH3A, UBE2G2, UBXN2B, VTI1B, WDR46, ZBTB22, ZCCHC4, ZNF14, ZNF358

Column: mmc4.xlsx-xCell_signatures_txt-Unnamed_44
Caption: Multimedia component 4
Genes (143): ACSS3, ADAM15, AP1M2, ARFGEF2, ARHGAP33, ARHGEF11, ATF7IP, BAIAP2, BAIAP3, BCL2L11, BTBD7, C1orf116, CALCOCO2, CBLL1, CCL22, CCL8, CD84, CFI, CIAO1, CLIP1, CPN2, CRLF3, CTR9, CYP2C8, CYP2C9, CYP2E1, CYP2J2, DDC, DHRS3, DLEC1, EID1, FGD6, FSD1, FST, FXYD7, GGA2, GNG4, GNLY, GPATCH8, GPR171, GRID2, GRIN2B, HAUS5, HMGXB3, HOXA7, ICOS, IFIT1, IGSF6, IKZF3, IL13, INPP4A, INVS, ITGAL, KCNJ9, KRT10, LCP2, LDHB, LHX1, LILRB4, LMOD1, LMTK2, LY86, MAP2K1, MAP4K5, MARK3, MCM9, MED16, MEST, MINPP1, MITF, MMP26, MNDA, MTO1, MUSK, MYOT, N4BP3, NDUFB2, NEFL, NKRF, NPLOC4, NUP214, NXF1, ONECUT1, OTUD7B, PDCD1, PDE6A, PHKG1, PKP1, PLS3, PNMA3, POU3F1, PRKCG, PRKG2, PRKRA, PRPH2, PSMD1, RAB8A, RAD17, RAG2, RALA, RASL12, RENBP, RGS4, RHAG, RNF6, ROBO4, RPN2, SAMSN1, SDHB, SEC24C, SH2D1A, SIX5, SLCO5A1, SLN, SLTM, SMAD5, SMC5, SNAPC4, SS18L2, SSR2, STAT2, STRAP, SUMO3, TADA2A, TAL1, TCL1B, TEK, TIMCC, TNNT3, TSPAN32, TTF1, TUBA1A, UBA3, UBB, UBE2C, UBE2Q1, USP6, VSIG4, WDR12, WDR74, ZBED2, ZNF35, ZNF471

Column: mmc4.xlsx-xCell_signatures_txt-Unnamed_45
Caption: Multimedia component 4
Genes (141): ACAP1, AKAP6, ATF7IP2, ATXN3L, CCL18, CCL2, CCL24, CCN4, CCR2, CD180, CDKN2AIP, CNOT1, COL14A1, COPS7A, CPS1, CRTAM, CTDSP2, CTNNBL1, CXCL9, CYP2C9, CYP2J2, CYP3A4, CYP3A5, DEFB1, DEPDC5, DHX32, DLGAP5, EMILIN1, FBXL8, FKBP15, FXYD3, G6PC3, GPM6A, GRIK1, GRM6, HOXA10, HP, HRH4, HS3ST2, HS3ST3A1, HSPH1, IFIT3, IFT38, IGFBP2, IKZF1, IL21R, IMPG1, INVS, IPCEF1, ITGAL, ITGB7, KCNJ13, KIF18A, KIF4A, LIF, LILRB2, LIM2, LONP1, LTB4R2, LUZP4, LY86, MAN2C1, MAP3K3, MAP3K7, MARCO, MARF1, MASP1, MEA1, MFAP4, MGA, MIF, MNT, MPHOSPH6, MPZL2, MYBPH, NDUFS6, NOP53, NPPC, NPRL2, PDE6H, PLCG1, PODNL1, POLR2F, POU3F2, PPP1R13L, PPP1R3A, PRDX3, PSMD2, PTGIR, PTPRA, RAB11FIP1, RANGAP1, RAPGEF6, RASIP1, RCN2, RENBP, RGS1, RGS13, RHD, RNASE2, RPAP2, RPL5, RRM1, RYK, SGCA, SH2D1A, SNTB2, SNX17, SNX2, SPATA7, SPC25, SPEG, SPTB, SRC, ST8SIA4, STAB1, TAF10, TBX1, TCL1B, TIE1, TMEM147, TMEM59L, TNFRSF10B, TNFRSF13B, TRAF1, TRPC4AP, TRPM1, TRPM6, TUSC2, UBA2, UBE2O, UMPS, USP39, WDFY3, WDR43, XPOT, YLPM1, ZNF207, ZNF32, ZNF750, ZNF771

Column: mmc4.xlsx-xCell_signatures_txt-Unnamed_46
Caption: Multimedia component 4
Genes (136): ADI1, AIPL1, ALS2CL, ARFRP1, ARHGEF11, ARHGEF15, ARPP21, ATXN2, BCCIP, CCL19, CDK5RAP1, CIZ1, CLDN5, CLEC1A, CLIP1, COL5A3, CPNE6, CRTAM, CXCL12, CXCR6, CYP2C19, CYP2E1, CYP3A5, DCTN4, DDC, DEPDC5, DIO1, DOK2, ELOC, ERP29, FAM193B, FASTK, FST, GATC, GJB4, GRIA2, GRM1, HAMP, HCRTR2, HNRNPA3, HOXA11, HSPB7, HTN3, IER3, IGFBP3, IKZF1, IL26, IQSEC2, IRF4, ITGB7, KBTBD4, KLF1, KLRG1, KRT12, LAG3, LILRA2, LRRC59, LSM1, LTA, LUZP1, MAP3K11, MAP3K6, MED13L, MELK, MEN1, MGP, MLN, MMP8, MTF1, MXD3, MYF5, MYL2, MYO1F, NCAPH, NDFIP1, NKG7, NPTX1, NYX, OR7A5, PARP11, PDCD6IP, PDHX, PDX1, PF4V1, PKP3, PMS1, POU3F3, PPL, PSMB1, PSMD10, PTGIR, PYGM, RAB25, RAB5A, RBM15, RBM25, REC8, RGS13, RNASE3, RNF2, RPA3, RPL4, RPL8, RPRD2, RRAS2, RXRB, SEC16A, SGCG, SLC1A2, SLC6A7, SMAD2, SMAD6, SNAPC2, SPINT2, SSX3, STAG3, STAP1, STX4, TAL1, TARBP2, TBCC, TCL1B, TEK, TGOLN2, TNFRSF4, TNNC2, TRAT1, TRIM45, VPREB1, VSIG4, VTI1B, WASHC4, WDR82, ZBTB11, ZFPL1, ZNF35

Column: mmc4.xlsx-xCell_signatures_txt-Unnamed_47
Caption: Multimedia component 4
Genes (136): ACAP2, AMZ2, ARHGAP15, ARID1A, ARL4C, B3GALT2, BZW2, CABP1, CAMKK2, CCL24, CCL7, CD160, CD93, CEPT1, CFP, CHMP2A, CIAPIN1, CIRSR, CLEC5A, CYP20A1, CYP2C8, CYP3A4, DAO, DEFB1, DIO1, DNAJB14, DPY19L4, DPYS, DYNLRB1, EFR3A, ELOC, FBXL8, FOXP3, FXYD7, GINS1, GRIA3, GRM7, GTPBP4, GUF1, HLA-DPB1, HOXB6, HPS5, HS3ST2, HSPB7, HSPH1, HTR1D, IGFBP5, IRF7, ITIH3, KCMF1, KIF2A, KLK8, KRT19, KRT6C, LAIR2, LILRB4, LILRB5, LSM6, MAGOH, MAP3K10, MED16, MITF, MKI67, MLC1, MLLT1, MNDA, MRPL17, MRPL3, MSL3, MX1, MXD3, MYL7, MYLK, MYOD1, NFATC4, NFE2L2, NTRK1, OMG, PABPC3, PCDH12, PHKB, PKIA, PMPCA, POLG, PPP1R13L, PRSS8, PSMB4, PSRC1, PSTPIP1, RAB11FIP2, RAD23A, RALA, RASA2, RELA, RNF41, RPA1, RPL5, RPN2, RPS3, RPS6KA4, RRH, RRM1, S100A14, SCAMP2, SFRP4, SGCD, SIRPG, SIT1, SLC18A2, SLC2A4, SLC6A12, SMC6, SSR1, STAP1, TAF12, TBC1D5, TBX1, TCF20, TEC, TIE1, TNNI1, TPM3, TRAT1, TRIM48, TSLIG2, TSLIG3A, TSPAN32, TXN, TYROBP, UBASH3A, VPREB3, XPO1, ZBTB16, ZNF134, ZNF629, ZNF780B
